Source: Rummagene, which extracts columns of genes from supplementary tables. Genes are given as human symbols even where the study used another organism, and not in the table's order.

Genes (40): AFG3L2 APTX ATM ATP1A2 ATP1A3 ATP7B CACNA1A CACNB4 CYP27A1 CYP2U1 DDHD2 EEF2 FGF14 FTL FXN GBA1 GBA2 IFRD1 ITPR1 KCNA1 KCNC3 KCND3 MTPAP PDYN PRKCG PRRT2 SACS SCN1A SETX SIL1 SLC16A2 SLC1A3 SLC2A1 SPG7 SPTBN2 TGM6 TTBK2 TTPA VAMP1 ZFYVE26
Column: 40673_2016_60_MOESM1_ESM.docx-0-ABCB7

Paper: PMC5217606
